Gene lists read by software from the paper's tables and supplementary files (Rummagene). Names were converted to human gene symbols, whatever the organism studied; row order is not kept.

Genes (6): DKK1, LRP5, PLS3, WNT1, WNT3A, MTHFR
Column: 2359-4292-aem-60-04-0391.nxml--Gene
Caption: more than 70 loci and, respectively, more than 90 genes, which are listed on **Table 3**  Genes associated with bone mineral density or fracture risk in major genome-wide association studiesABCF2ABL1*ADAMTS18ALDH7A1ANAPC1ARHGAP1ATP6V1G1AXIN1*C12orf23C7orf76CCDC170CDC5LCLCN7*CLDN14COLEC10CPED1CPN1CREB3L1*CRHR1CTNNB1*CYLDDCDC1DCDC5DHHDKK1*DMP1*DNM3EN1*ERC1ESR1*F2FAM210AFAM3CFAM9AFAM9BFKBP11*FMN2FOXC2*FOXL1FUBP3GALNT3*GPATCH1GPR68*GREM2*HDAC5IBSP*IDUAINSIG2JAG1*KAL1KCNMA1KIAA2018LACTB2LEKR1LGR4LIN7CLRP4*LRP5*MARK3MECOM*MEF2CMEPE*MPP7NBR1*NTAN1PDXDC1PKDCC*PTHLH*RPS6KA5RSPO3*RUNX2*SALL1*SHFM1*SLC25A13SMG6SMOC1*SOST*SOX4*SOX6*SOX9*SP7*SPP1*SPTBN1STARD3NLSUCO*SUPT3HTNFRSF11A (RANK)*TNFRSF11B (OPG)*TNFSF11 (RANKL)*WLS*WNT16*WNT5B*XKR9ZBTB40ZNF408

Genes (53): ABCF2, SMG6, XKR9, ARHGAP1, COLEC10, ZBTB40, CRHR1, IDUA, FAM3C, KCNMA1, SPTBN1, ANOS1, FMN2, MARK3, ERC1, MIMS1, DHH, SEM1, USF3, PDXDC1, NTAN1, FAM9B, CLDN14, HDAC5, LEKR1, FAM9A, LACTB2, ADAMTS18, CDC5L, SUPT3H, DNM3, ANAPC1, DCDC1, ZNF408, LIN7C, CPED1, ATP6V1G1, FOXL1, LGR4, TMEM263, MPP7, STARD3NL, SLC25A13, RPS6KA5, CYLD, F2, GPATCH1, CPN1, ALDH7A1, CCDC170, MEF2C, FUBP3, INSIG2
Column: 2359-4292-aem-60-04-0391.nxml--Candidate_gene

Paper: PMC10118722
